Paper: PMC4996267
Source: Rummagene, which extracts columns of genes from supplementary tables. Genes are given as human symbols even where the study used another organism, and not in the table's order.

Column: v1.xml-Table_3-Mutation
Genes (10): VHL TSC1 MSH6 SDHB FH MLH1 MSH2 BRCA2 RET BRCA1
